Paper: PMC6816553
Source: Rummagene, which extracts columns of genes from supplementary tables. Genes are given as human symbols even where the study used another organism, and not in the table's order.

Column: pone.0224113.s009.xlsx-VP160_default_complete_table-Gene_Symbol
Caption: (no AceView transcripts), the analysis revealed 220 genes, of which only 39 were downregulated (**S1 Table**)  List of genes whose expression is nominally altered by CRISPRa/SG-286.Complete searchable array results are available at the GEO repository (https://www.ncbi.nlm.nih.gov/geo/query/acc.cgi?acc=GSE132451).(XLSX)  Click here for additional data file
Genes (124): ACSL5 ADAMTS4 ADGRF4 ADORA1 AHNAK2 AMHR2 ANKRD30B ANO4 APOBEC3D APOC1 ASIC2 B3GNT8 BGN C16orf89 CA14 CAPN8 CASZ1 CCL7 CCNJL CDHR3 CEP112 CILP CORO1A CUZD1 CXCL5 CYP3A5 DAB2IP DEFB128 DIO2 DMP1 DNAI4 EGR1 ERVH48-1 ETV5 FAM3D FGD3 FLI1 FMN1 FOXO6 FSIP2 GAB3 GABBR2 GCNT2 GJA5 GLYAT GOLGA6A GUCA1C HDC HSD17B2 HSPB8 HYAL1 IGSF10 IL32 IL36B IL6 IRF8 ITGA9 KCNH2 KCNH6 KCNN3 KRT17 KRTAP5-8 KRTAP6-1 LIPH LIPI LY6G6C MFNG MFSD2B MS4A5 MS4A7 MUC3A MYCT1 MYL6 NCAM2 NEBL NECTIN1 NEK5 NETO1 NLRP14 NPVF OR10K2 OR1A1 OR2M4 OR4D1 OR51Q1 OTOGL P4HA2 PGA4 PLEKHA2 PPEF2 PRSS54 PTGES RASGRP3 RNASE1 RNASE6 RPS6KA1 RRAS S100A12 SDC3 SLC15A1 SLC29A3 SLC6A13 SLC6A9 SNTG1 SPACA3 SPRR2F ST8SIA2 STATH SUSD2 TAS2R39 TDRD12 TGM2 TINAGL1 TMEM255A TMOD4 TNNC1 TOPAZ1 TRIM64 TRMT9B VASN WNT11 ZCCHC12 ZNF385D ZNF804B
